Paper: PMC8049291
Gene lists read by software from the paper's tables and supplementary files (Rummagene). Names were converted to human gene symbols, whatever the organism studied; row order is not kept.

Column: Table_1.DOCX-0-Gene
Caption: genes presented significant differences in the expression level in the two type of neurons (**Supplementary Table 1**)  Click here for additional data file
Genes (99): GAK, ITGA8, TMEM175, FGF20, SYT17, KRTCAP2, PINK1, DYRK1A, TMEM230, HLA-DRB5, FAM47E, GPNMB, UBTF, MEX3C, CAB39L, CRHR1, CRLS1, LRP10, NUCKS1, NOD2, TRIM40, RIMS1, INPP5F, CD19, RNF141, SPTSSB, BRIP1, BIN3, SCARB2, HIP1R, FBXO7, GIGYF2, MED12L, GBF1, ATP13A2, FBRSL1, WNT3, RPS6KL1, MCCC1, VPS13C, VPS35, IP6K2, SATB1, PLA2G6, IGSF9B, CTSB, MIPOL1, GBA1, MAP4K4, FYN, POLG, CHRNB1, RAB29, CHD9, KCNS3, ADRA2A, HTRA2, STK39, SIPA1L2, FCGR2A, CYRIB, SH3GL2, DNAH17, CLCN3, UCHL1, PAM, LRRK2, RPS12, ASXL3, SLC44A1, ITPKB, SPPL2B, FAM171A2, MBNL2, PMVK, GALC, RIT2, KCNIP3, SV2C, SYNJ1, SETD1A, DNAJC6, UBAP2, PARK7, EIF4G1, BAG3, LCORL, TMEM163, ELOVL7, SNCA, C5orf24, SCAF11, BST1, DLG2, KPNA1, GCH1, DNAJC13, CAMK2D, VAMP4
